Source: Rummagene, which extracts columns of genes from supplementary tables. Genes are given as human symbols even where the study used another organism, and not in the table's order.

Genes (8): IL12RB1, IL17A, IL18R1, IL1R1, IL22, IL23R, IL26, IL4R
Column: 41375_2018_45_MOESM2_ESM.docx-0-Gene
Caption: interfering RNAs (siRNAs) were from Dharmacon (Supplementary Table 1) and passively transfected once into K**2**  Supplementary Table 2

Genes (32): AHR, ASPH, ATP8B4, B4GALT5, BANK1, BIRC3, CD55, CD63, DOCK5, DST, FLOT1, ID2, IFITM3, IFNGR1, IL18R1, IL18RAP, IL1R1, IL22, IL23R, IL4R, IRAK3, LYN, MAML2, NCR1, PLXNC1, PTPN12, SERPINA1, SH2D1B, SKAP2, SVIL, TDRKH, TNFSF13B
Column: 41375_2018_45_MOESM3_ESM.docx-0-Gene_symbol
Caption: To test whether a TH17- or ILC**3**  Supplementary Table 3

Paper: PMC6127090
